Paper: PMC11809406
Source: Rummagene, which extracts columns of genes from supplementary tables. Genes are given as human symbols even where the study used another organism, and not in the table's order.

Column: ADVS-12-2413422-s001.pdf-4-LIAS
Genes (6): MOCS1 NDUFS1 NDUFS7 NDUFS8 NDUFV1 NDUFV2

Column: ADVS-12-2413422-s001.pdf-5-HSC20
Genes (7): HSPA9 IBA57 ISCA1 ISCA2 LYRM4 NFS1 NFU1
